Paper: PMC3389767
Gene lists read by software from the paper's tables and supplementary files (Rummagene). Names were converted to human gene symbols, whatever the organism studied; row order is not kept.

Column: supp_bts275_Supplementary_data_2-69_transcription_factors_by_HGMD.xls-Sheet1-Gene_Symbol
Caption: Supplementary Data
Genes (69): AR ARNT ARNT2 ASCL1 ATF2 ATF4 BHLHE41 CEBPB CEBPG CREB1 E2F1 ELF1 ELK1 EP300 ESR1 ESR2 ESRRA ETS1 FLI1 FOXO1 FOXO3 GATA1 GTF2I HIF1A HMGA1 HNF1A HNF4A HSF1 IRF1 LMO2 MAP3K5 MAZ MEF2A MXI1 MYC NFKB1 NR1H3 NR1H4 NR1I2 NR2F1 NR3C1 NR5A1 ONECUT1 PAX2 PAX3 PDX1 POU2F2 PPARA PPARG RELA RUNX1 RUNX2 RXRA SMAD4 SMAD7 SOX9 SP1 SP3 SREBF1 STAT5B TAL1 TCF3 TCF7L2 TFAP2A TFCP2 THRA TP53 VDR YY1

Column: supp_bts275_Supplementary_data_1-Transcription_factors_of_human_genome.xls-new_file-Ensembl
Caption: Supplementary Data
Genes (317): AHR AHRR AIRE AR ARID5B ARNT ARNT2 ASCL1 ATF1 ATF2 ATF3 ATF4 ATF5 ATF6 ATF7 BACH1 BACH2 BHLHE40 BHLHE41 BPTF CBFB CDC5L CDX1 CDX2 CEBPB CEBPE CEBPG CREB1 CREM CRX DBP DDIT3 E2F1 E2F2 E2F3 E2F4 E2F5 E2F7 EBF1 EBF3 EGR1 EGR2 EGR3 EGR4 ELF1 ELF2 ELF4 ELK1 ELK3 ELK4 EN1 EP300 ERF ERG ESR1 ESR2 ESRRA ETS1 ETS2 ETV4 ETV6 ETV7 FLI1 FOS FOSB FOSL1 FOSL2 FOXA1 FOXA2 FOXA3 FOXD3 FOXF2 FOXH1 FOXJ2 FOXM1 FOXN2 FOXO1 FOXO3 FOXO4 FOXP1 FOXP3 GABPA GABPB1 GATA1 GATA2 GATA3 GATA4 GATA5 GATA6 GCM1 GTF2A1 GTF2A2 HAND1 HAND2 HES1 HIF1A HLF HMGA1 HMGA2 HMX3 HNF1A HNF4A HNF4G HOXA3 HOXA4 HOXA5 HOXB1 HOXB8 HOXC6 HSF1 IKZF1 IRF1 IRF2 IRF3 IRF4 IRF5 IRF6 IRF7 IRF8 JUN JUNB JUND LEF1 LHX3 LMO2 MAF MAFB MAFF MAFG MAFK MAP3K5 MAX MAZ MECOM MEF2A MEF2C MEF2D MITF MSX1 MTF1 MXD1 MXD4 MXI1 MYB MYBL2 MYC MYCN MYF5 MYF6 MYOD1 MYOG MZF1 NFATC1 NFATC2 NFATC3 NFATC4 NFE2 NFE2L1 NFE2L2 NFE2L3 NFIA NFIC NFIL3 NFKB1 NFKB2 NFYA NFYB NFYC NHLH1 NKX2-1 NKX2-2 NKX2-5 NKX3-1 NKX6-2 NR1H2 NR1H3 NR1H4 NR1I2 NR1I3 NR2F1 NR2F2 NR3C1 NR5A1 NRF1 ONECUT1 ONECUT2 PAX1 PAX2 PAX3 PAX5 PAX6 PAX8 PBX1 PBX2 PBX3 PDX1 PGR PITX2 PKNOX1 POU1F1 POU2AF1 POU2F1 POU2F2 POU3F1 POU3F2 POU3F3 POU4F1 POU5F1 POU6F1 PPARA PPARG PRRX2 RARA RARB RARG RAX RB1 REL RELA REST RFX1 RFX2 RFX3 RFX4 RFX5 RFXANK RFXAP RORA RUNX1 RUNX2 RUNX3 RXRA RXRB RXRG SMAD1 SMAD2 SMAD3 SMAD4 SMAD5 SMAD6 SMAD7 SMAD9 SOX10 SOX11 SOX12 SOX13 SOX14 SOX15 SOX18 SOX2 SOX21 SOX3 SOX4 SOX5 SOX6 SOX8 SOX9 SP1 SP2 SP3 SP4 SPI1 SREBF1 SREBF2 SRF SRY STAT1 STAT2 STAT3 STAT4 STAT5A STAT5B STAT6 TAL1 TAL2 TBP TBXT TCF12 TCF3 TCF4 TCF7 TCF7L2 TEAD1 TEF TFAP2A TFAP2B TFAP2C TFAP4 TFCP2 TFDP1 TFDP2 TFE3 TFEB TFEC THRA THRB TLX2 TOPORS TP53 TP63 TP73 UBP1 USF1 USF2 VDR VSX2 XBP1 YY1 ZBTB14 ZBTB6 ZEB1 ZIC1 ZIC2 ZIC3 ZNF148 ZNF384 ZNF423

Column: supp_bts275_Supplementary_data_1-Transcription_factors_of_human_genome.xls-new_file-GeneSymbol; supp_bts275_Supplementary_data_4-Full_rank_of_transcriptio_factors_related_to_bone_mineral_density.xls-Sheet1-symbol
Caption: Supplementary Data
Genes (318): AHR AIRE AR ARID5B ARNT ARNT2 ASCL1 ATF1 ATF2 ATF3 ATF4 ATF5 ATF6 ATF7 BACH1 BACH2 BHLHE40 BHLHE41 BPTF CBFB CDC5L CDX1 CDX2 CEBPB CEBPD CEBPE CEBPG CREB1 CREM CRX CUX1 DBP DDIT3 E2F1 E2F2 E2F3 E2F4 E2F5 E2F7 EBF1 EBF3 EGR1 EGR2 EGR3 EGR4 ELF1 ELF2 ELF4 ELK1 ELK3 ELK4 EN1 EP300 ERF ERG ESR1 ESR2 ESRRA ETS1 ETS2 ETV4 ETV6 ETV7 FLI1 FOS FOSB FOSL1 FOSL2 FOXA1 FOXA2 FOXA3 FOXD3 FOXF2 FOXH1 FOXJ2 FOXM1 FOXN2 FOXO1 FOXO3 FOXO4 FOXP1 FOXP3 GABPA GATA1 GATA2 GATA3 GATA4 GATA5 GATA6 GCM1 GTF2A1 GTF2A2 GTF2I HAND1 HAND2 HES1 HIF1A HLF HMGA1 HMGA2 HMX3 HNF1A HNF1B HNF4A HNF4G HOXA3 HOXA4 HOXA5 HOXB1 HOXB8 HOXC6 HSF1 IKZF1 IRF1 IRF2 IRF3 IRF4 IRF5 IRF6 IRF7 IRF8 JUN JUNB JUND LEF1 LHX3 LMO2 MAF MAFB MAFF MAFG MAFK MAP3K5 MAX MAZ MECOM MEF2A MEF2C MEF2D MITF MSX1 MTF1 MXD1 MXD4 MXI1 MYB MYBL2 MYC MYCN MYF5 MYF6 MYOD1 MYOG MZF1 NFATC1 NFATC2 NFATC3 NFATC4 NFE2 NFE2L1 NFE2L2 NFE2L3 NFIA NFIC NFIL3 NFKB1 NFKB2 NFYA NFYB NFYC NHLH1 NKX2-1 NKX2-2 NKX2-5 NKX3-1 NKX6-2 NR1H2 NR1H3 NR1H4 NR1I2 NR1I3 NR2F1 NR2F2 NR3C1 NR5A1 NRF1 ONECUT1 ONECUT2 PAX1 PAX2 PAX3 PAX5 PAX6 PAX8 PBX1 PBX2 PBX3 PDX1 PGR PITX2 PKNOX1 POU1F1 POU2AF1 POU2F1 POU2F2 POU3F1 POU3F2 POU3F3 POU4F1 POU6F1 PPARA PPARG PRRX2 RARA RARB RARG RAX RB1 REL RELA REST RFX1 RFX2 RFX3 RFX4 RFX5 RFXANK RFXAP RORA RUNX1 RUNX2 RUNX3 RXRA RXRB RXRG SMAD1 SMAD2 SMAD3 SMAD4 SMAD5 SMAD6 SMAD7 SMAD9 SOX10 SOX11 SOX12 SOX13 SOX14 SOX15 SOX18 SOX2 SOX21 SOX3 SOX4 SOX5 SOX6 SOX8 SOX9 SP1 SP2 SP3 SP4 SPI1 SPIB SREBF1 SREBF2 SRF SRY STAT1 STAT2 STAT3 STAT4 STAT5A STAT5B STAT6 TAL1 TAL2 TBP TBXT TCF12 TCF3 TCF4 TCF7 TCF7L2 TEAD1 TEF TFAP2A TFAP2B TFAP2C TFAP4 TFCP2 TFDP1 TFDP2 TFE3 TFEB TFEC THRA THRB TLX2 TOPORS TP53 TP63 TP73 UBP1 USF1 USF2 VDR VSX2 XBP1 YY1 ZBTB14 ZBTB6 ZEB1 ZIC1 ZIC2 ZIC3 ZNF384 ZNF423

Column: supp_bts275_Supplementary_data_3-Bone_related_genes.xls-new_file2-Ensembl
Caption: Supplementary Data
Genes (846): ABCG2 ABL1 ACP2 ACP5 ACVR1 ACVR2A ACVR2B ADA ADM ADRB2 AGER AGTR1 AHR AHSG AIFM1 AKT1 AKT2 ALDH1A1 ALK ALOX15 ALPL ALX1 ALX3 ALX4 ANKH ANXA1 APAF1 APC APLF APLN APLNR AR ARHGEF7 ARRB2 ARSB ASPN ATF4 ATMIN ATR AXIN1 B2M BAD BAG3 BAG6 BAX BCL2 BCL2L1 BCL2L11 BCL6 BCLAF1 BCR BDKRB2 BGN BHLHE40 BID BIK BIRC5 BLM BMI1 BMP2 BMP2K BMP3 BMP4 BMP6 BMP7 BMPR1A BMPR1B BMPR2 BMX BNIP3 BRAF BRAT1 BRCA1 BTC BTK CA1 CA12 CA13 CA14 CA2 CA3 CA4 CA5A CA5B CA6 CA7 CA9 CABLES1 CABLES2 CACNA1C CALB1 CALCA CALCB CALCR CALCRL CAPN1 CAPNS1 CARTPT CASP2 CASP3 CASP8 CASP9 CASR CAV1 CBFA2T3 CBFB CBLB CBX2 CCL2 CCN2 CCN3 CCNA2 CCND1 CCND2 CCND3 CCNE1 CCNG1 CD200 CD276 CD38 CD40LG CD44 CD80 CD81 CD9 CD99 CDC25A CDC25B CDC42 CDC7 CDH1 CDK1 CDK10 CDK14 CDK19 CDK2 CDK4 CDK5 CDK5RAP3 CDK6 CDK7 CDK8 CDK9 CDKN1A CDKN1B CDKN2A CDKN2B CDKN2C CDKN2D CDON CDX1 CDX2 CEBPB CEBPE CENPF CFLAR CGA CGB3 CHEK1 CHEK2 CHFR CHRD CHRDL2 CHST11 CHURC1-FNTB CLEC11A CNMD CNOT7 CNR1 CNR2 COL1A1 COL1A2 COL9A1 COMP COP1 CREB1 CRKL CRY1 CRY2 CSF1 CSF1R CSF2 CSF2RA CSF2RB CSF3 CSF3R CSK CSNK2A1 CSNK2A2 CTBP1 CTLA4 CTNNB1 CTNNBIP1 CTSB CTSK CXCL11 CXCL12 CXCL3 CXCL8 CXCR4 CYP26A1 CYP27B1 CYSLTR1 DBH DCAF1 DCN DCSTAMP DEAF1 DKK3 DLK1 DLL3 DLX5 DLX6 DMP1 DNAJA3 DNM1 DOK1 DUOX2 DUSP1 E2F1 E2F6 E4F1 EAPP EDN1 EDNRA EED EGF EGFR EGR1 EGR2 EHBP1L1 EIF2AK3 ELF4 ELK1 EMILIN2 EN1 ENPP1 EPHA2 EPO EPOR ERBB2 ERBB3 ERBB4 ERCC2 ERG ERLIN1 ESR1 ESR2 ESRRA ESX1 ETHE1 ETS1 EWSR1 EXT1 EZH2 F10 F2 F2R FAS FASLG FBXW7 FCER1A FCER1G FCGR2B FDFT1 FDPS FES FETUB FGF1 FGF18 FGF2 FGF23 FGF4 FGF9 FGFR1 FGFR2 FGFR3 FGFR4 FGFRL1 FHL2 FLI1 FLT1 FLT3 FLT3LG FLT4 FMR1 FN1 FNTA FOS FOSB FOSL1 FOXC2 FOXM1 FOXO1 FUBP1 FYN GAB2 GAB3 GABBR1 GADD45B GART GAS1 GATA1 GATA2 GCM2 GDF11 GDF3 GDF5 GFI1 GFRA4 GGT1 GHR GJA1 GLA GLI1 GLP1R GNA11 GNAQ GNAS GNL3 GOLGA2 GPC3 GPS2 GREM1 GRK2 GRN GSC GSN GYPA GZMB HAPLN1 HBEGF HDAC1 HDAC10 HDAC11 HDAC2 HDAC3 HDAC4 HDAC5 HDAC6 HDAC7 HDAC8 HDAC9 HDC HES1 HES7 HEY1 HGF HIF1A HINFP HIP1 HIP1R HIVEP2 HJURP HMGB1 HMX3 HNF1A HOXA11 HOXA13 HOXA2 HOXA3 HOXA4 HOXB8 HOXC10 HOXC8 HOXD10 HOXD11 HOXD12 HOXD13 HOXD3 HOXD8 HSD11B1 HSD11B2 HSF1 HSF4 HTR2B HTR3A HTR3B HTR3C HTR3D HTR3E HTT HUWE1 IAPP ICAM1 IFNA2 IFNB1 IFNG IFNGR1 IFNL1 IFNL2 IGF1 IGF1R IGF2 IGFALS IGFBP2 IGFBP3 IGFBP5 IHH IKBKB IKZF1 IL10 IL11 IL12B IL13 IL15 IL17A IL1A IL1B IL1R1 IL1RN IL2 IL27RA IL2RA IL2RB IL2RG IL3 IL31RA IL4 IL6 IL6R IL6ST IL7 IL7R IL9 ILK INHA INHBA INPP5D INPPL1 INS-IGF2 IRAK3 IRF1 IRF2 IRS1 IRS2 ITGA2B ITGA4 ITGA5 ITGA6 ITGAV ITGB1 ITGB2 ITGB4 ITGB5 JAK2 JAK3 JUN JUNB JUP KDR KIF11 KIF2A KIF3A KIT KITLG KL KLF10 KLK3 KLKB1 KRAS KREMEN1 KREMEN2 LAMA4 LAMP1 LAMP2 LATS1 LCK LCN2 LEP LEPR LFNG LGMN LHCGR LIF LIFR LIN9 LMNA LMO4 LRP2 LRP5 LY6E LZTS2 MAD1L1 MAML1 MAP2K1 MAP2K6 MAPK1 MAPK3 MAPK8 MAPK9 MAX MBTPS1 MC4R MCL1 MDC1 MDK MDM2 MDM4 MECOM MEF2C MEF2D MEOX1 MEOX2 MEPE MERTK MET MFAP2 MGP MITF MMP13 MMP14 MMP2 MMP9 MNAT1 MOB1A MS4A1 MSGN1 MSR1 MSX2 MTA2 MTBP MTCH2 MTOR MYB MYBL2 MYC MYD88 MYDGF MYF5 MYF6 NCAM1 NCDN NDN NDST1 NEK11 NELL1 NF1 NFATC1 NFATC2 NFIX NFKB1 NFKB2 NFKBIB NGF NID1 NKX3-2 NLK NLRC4 NME3 NOG NOS1 NOS2 NOS3 NOTCH1 NOTCH2 NOX4 NPAT NPM1 NPPB NPPC NPR1 NPR2 NPY1R NPY2R NPY4R NR3C1 NR4A3 NRG1 NSMCE3 NTN1 NTRK1 NUB1 NUCLEOLIN OAZ1 OCLN OSGIN1 OSM OTX1 OTX2 OXT P2RX7 PADI4 PARP1 PAX1 PAX3 PAX5 PAX8 PAX9 PBX1 PCOLCE PCSK5 PDGFA PDGFC PDGFRA PDGFRB PDLIM4 PEG3 PER1 PER2 PFDN5 PHC2 PHEX PIAS1 PIK3CG PIM1 PIM2 PITX1 PITX2 PKMYT1 PLA2G4A PLAC8 PLAGL1 PLCG2 PLEKHO1 PLXNA1 PMAIP1 PMF1 PML POLA1 POLB POLD1 POLDIP3 POLE POLE2 POLE3 POLE4 POSTN PPARG PPP1R13B PPP1R13L PPP2R3A PPP3CA PRDM16 PRIM1 PRIM2 PRKAA1 PRKAA2 PRKCA PRKCD PRKCE PRKCG PRKCQ PRKG2 PRL PRLR PRRX1 PRRX2 PSEN1 PSMB5 PTAFR PTGER2 PTGER4 PTGES3 PTGS1 PTGS2 PTH PTH1R PTHLH PTK2 PTK2B PTN PTPN1 PTPN13 PTPN6 PTPRE PTTG1 PXN PYCARD RAB23 RAB7A RAB9A RAC1 RAC2 RACK1 RAD51 RAF1 RALBP1 RALGDS RAMP1 RAMP2 RAPGEF1 RARA RARB RARG RASA1 RASGRP2 RASGRP4 RB1 RBBP6 RBL1 RBL2 RBM15 RELA RET RGS13 RGS2 RHOA RING1 ROR1 RPL11 RPL23 RPL5 RPS6KA2 RPS6KA3 RPS6KB1 RRM1 RRM2 RSAD2 RUNX1 RUNX1T1 RUNX2 SBDS SCN3B SDC2 SENP1 SF3B4 SFRP1 SFRP2 SH2B3 SHC1 SHH SHOX SHOX2 SIM2 SIRT1 SIRT7 SIX1 SLC12A3 SLC34A1 SLPI SMAD1 SMAD3 SMAD5 SMAD6 SMARCA4 SMO SMPD3 SMURF1 SNCA SNIP1 SOCS1 SOCS2 SOST SOX5 SOX6 SOX8 SOX9 SP7 SPARC SPI1 SPNS1 SPP1 SPRED2 SQSTM1 SRC SREBF1 SRGN SSBP3 STAT1 STAT3 STAT5A STAT5B STAT6 STC1 SUMF1 SUMO1 SUZ12 TAC1 TACR1 TBX1 TBX15 TBX18 TFAP2A TGFA TGFB1 TGFB2 TGFB3 TGFBR2 THBS1 THBS2 THBS3 THOC1 THOC5 THPO THRA THRB TLR4 TNFRSF10A TNFRSF10B TNFRSF11A TNFRSF11B TNFRSF18 TNFRSF1A TNFRSF1B TNFSF10 TNFSF11 TNFSF13 TOB1 TOP1 TOP2A TOP2B TOPBP1 TP53 TP53BP1 TP53BP2 TP63 TP73 TPP1 TPT1 TRAF4 TRAF6 TRPV5 TSC1 TSC2 TSHR TSLP TTC5 TWSG1 TXLNG TYMS TYROBP USP21 UXT VCAM1 VCP VDAC2 VDR VEGFA VHL WNT1 WNT10B WNT3A WT1 WWOX WWTR1 XDH YES1 YPEL3 YWHAG ZBTB16 ZHX2 ZIC3 ZMPSTE24 ZNF384 ZNF675

Column: supp_bts275_Supplementary_data_3-Bone_related_genes.xls-new_file2-GeneSymbol
Caption: Supplementary Data
Genes (833): ABCG2 ABL1 ACP2 ACP5 ACVR1 ACVR2A ACVR2B ADA ADM ADRB2 AGER AGTR1 AHR AHSG AIFM1 AKT1 AKT2 ALDH1A1 ALK ALOX15 ALPL ALX3 ALX4 ANKH ANXA1 APAF1 APC APLF APLN APLNR AR AREG ARHGEF7 ARRB2 ARSB ASPN ATF4 ATR AXIN1 B2M BAD BAG3 BAG6 BAX BCL2 BCL2L1 BCL2L11 BCL6 BCLAF1 BCR BDKRB2 BGN BHLHE40 BID BIK BIRC5 BLM BMI1 BMP2 BMP2K BMP3 BMP4 BMP6 BMP7 BMPR1A BMPR1B BMPR2 BMX BNIP3 BRAF BRAT1 BRCA1 BTC BTK CA1 CA12 CA13 CA14 CA2 CA3 CA4 CA5A CA5B CA6 CA7 CA9 CABLES1 CABLES2 CACNA1C CALB1 CALCA CALCB CALCR CALCRL CAPN1 CAPNS1 CARTPT CASP2 CASP3 CASP8 CASP9 CASR CAV1 CBFA2T3 CBFB CBLB CBX2 CCL2 CCL3 CCN2 CCNA2 CCND1 CCND2 CCND3 CCNE1 CCNG1 CD200 CD276 CD38 CD40LG CD44 CD80 CD81 CD9 CD99 CDC25A CDC25B CDC42 CDC7 CDH1 CDK10 CDK14 CDK19 CDK2 CDK3 CDK4 CDK5 CDK5RAP3 CDK6 CDK7 CDK8 CDK9 CDKN1A CDKN1B CDKN2A CDKN2B CDKN2C CDKN2D CDON CDX1 CDX2 CEBPB CEBPE CENPF CFB CFLAR CGA CHEK1 CHEK2 CHFR CHRD CHRDL2 CHST11 CLEC11A CNMD CNOT7 CNR1 CNR2 COL1A1 COL1A2 COL9A1 COMP COP1 CREB1 CRKL CRY1 CRY2 CSF1 CSF1R CSF2 CSF2RA CSF2RB CSF3 CSF3R CSK CSNK2A2 CTBP1 CTLA4 CTNNB1 CTNNBIP1 CTSB CTSK CXCL11 CXCL12 CXCL3 CXCL8 CXCR4 CYP26A1 CYP27B1 CYSLTR1 DBH DCN DCSTAMP DEAF1 DHFR DKK3 DLK1 DLL3 DLX5 DLX6 DMP1 DNAJA3 DNM1 DOK1 DUOX2 DUSP1 E2F1 E2F6 E4F1 EAPP EDN1 EDNRA EED EGF EGFR EGR1 EGR2 EIF2AK3 ELF4 ELK1 EMILIN2 EN1 ENPP1 EPHA2 EPO EPOR ERBB2 ERBB3 ERBB4 ERCC2 ERG ESR1 ESR2 ESRRA ESX1 ETHE1 ETS1 EWSR1 EXT1 EZH2 F10 F2 F2R FAS FASLG FBXW7 FCER1A FCER1G FCGR2B FDFT1 FDPS FES FETUB FGF1 FGF18 FGF2 FGF23 FGF4 FGF9 FGFR1 FGFR2 FGFR3 FGFR4 FGFRL1 FHL2 FLI1 FLT1 FLT3 FLT3LG FLT4 FMR1 FN1 FNTA FNTB FOS FOSB FOSL1 FOXC2 FOXM1 FOXO1 FUBP1 FYN GAB2 GAB3 GADD45B GART GAS1 GATA1 GATA2 GCM2 GDF11 GDF3 GDF5 GFI1 GFRA4 GGT1 GHR GJA1 GLA GLI1 GLP1R GNA11 GNAQ GNAS GNL3 GOLGA2 GPC3 GPS2 GREM1 GRK2 GRN GSC GSN GYPA GZMB HAPLN1 HBEGF HDAC1 HDAC10 HDAC11 HDAC2 HDAC3 HDAC4 HDAC5 HDAC6 HDAC7 HDAC8 HDAC9 HDC HES1 HES7 HEY1 HGF HIF1A HINFP HIP1 HIP1R HIVEP2 HMGB1 HMX3 HNF1A HOXA10 HOXA11 HOXA13 HOXA2 HOXA3 HOXA4 HOXB7 HOXB8 HOXC10 HOXC8 HOXD10 HOXD11 HOXD12 HOXD13 HOXD3 HOXD8 HSD11B1 HSD11B2 HSF1 HSF4 HTR2B HTR3A HTR3B HTR3C HTR3D HTR3E HTT HUWE1 IAPP ICAM1 IFNA2 IFNB1 IFNG IFNGR1 IFNL1 IFNL2 IGF1 IGF1R IGF2 IGFALS IGFBP2 IGFBP3 IGFBP5 IHH IKBKB IKZF1 IL10 IL11 IL12B IL13 IL15 IL17A IL1A IL1B IL1R1 IL1RN IL2 IL27RA IL2RA IL2RB IL2RG IL3 IL31RA IL4 IL6 IL6R IL6ST IL7 IL7R IL9 ILK INHA INHBA INPPL1 INS IRAK3 IRF1 IRF2 IRS1 IRS2 ITGA2B ITGA4 ITGA5 ITGA6 ITGAV ITGB1 ITGB2 ITGB3 ITGB4 ITGB5 JAK2 JUN JUNB JUP KDR KIF11 KIF2A KIF3A KIT KITLG KL KLF10 KLK3 KLKB1 KRAS KREMEN1 KREMEN2 LAMA4 LAMP1 LAMP2 LAT LATS1 LCK LCN2 LEP LFNG LGMN LHCGR LIF LIFR LIN9 LMNA LMO4 LRP2 LRP5 LY6E LYN LZTS2 MAD1L1 MAGEA2 MAP2K1 MAP2K6 MAPK1 MAPK3 MAPK8 MAPK9 MAX MBTPS1 MC4R MCL1 MDC1 MDK MDM2 MDM4 MECOM MEF2C MEF2D MEOX1 MEOX2 MEPE MERTK MET MFAP2 MGP MITF MMP13 MMP14 MMP2 MMP9 MNAT1 MOB1A MS4A1 MSGN1 MSR1 MSX2 MTA2 MTBP MTCH2 MTOR MYB MYBL2 MYC MYD88 MYDGF MYF5 MYF6 NCAM1 NCDN NDN NDST1 NEK11 NELL1 NF1 NFATC1 NFATC2 NFIX NFKB1 NFKB2 NFKBIB NGF NID1 NKX3-2 NLK NLRC4 NME3 NOG NOS1 NOS2 NOS3 NOTCH1 NOTCH2 NOX4 NPAT NPM1 NPPB NPPC NPR1 NPR2 NPY1R NPY2R NR3C1 NR4A3 NRG1 NSMCE3 NTN1 NTRK1 NUB1 NUCLEOLIN OAZ1 OCLN OSGIN1 OSM OTX1 OTX2 OXT P2RX7 PADI4 PARP1 PAX1 PAX3 PAX5 PAX8 PAX9 PBX1 PCOLCE PCSK5 PDGFA PDGFC PDGFRA PDGFRB PDLIM4 PER1 PER2 PFDN5 PHC2 PHEX PIAS1 PIK3CG PIM1 PIM2 PITX1 PITX2 PKMYT1 PLA2G4A PLAC8 PLAGL1 PLCG2 PLEKHO1 PLXNA1 PMAIP1 PML POLA1 POLB POLD1 POLDIP3 POLE POLE2 POLE3 POLE4 POSTN PPARG PPP1R13B PPP1R13L PPP2R3A PRDM16 PRIM1 PRIM2 PRKAA1 PRKAA2 PRKCA PRKCD PRKCE PRKCG PRKCQ PRKG2 PRL PRLR PRRX1 PRRX2 PSEN1 PSMB5 PTAFR PTGER2 PTGER4 PTGES3 PTGS1 PTGS2 PTH PTH1R PTHLH PTK2 PTK2B PTN PTPN1 PTPN13 PTPN6 PTPRE PXN PYCARD RAB23 RAB7A RAB9A RAC1 RAC2 RACK1 RAD51 RAF1 RALBP1 RALGDS RAMP1 RAMP2 RAPGEF1 RARA RARB RARG RASA1 RASGRP2 RASGRP4 RB1 RBBP6 RBL1 RBL2 RELA RET RGL2 RGS13 RGS2 RHOA RING1 ROR1 RPL11 RPL23 RPL5 RPS6KA2 RPS6KA3 RPS6KB1 RRM1 RRM2 RSAD2 RUNX1 RUNX1T1 RUNX2 SBDS SCN3B SDC2 SENP1 SF3B4 SFRP1 SFRP2 SH2B3 SHC1 SHH SHOX SHOX2 SIM2 SIRT1 SIRT7 SIX1 SLC12A3 SLC34A1 SLPI SMAD1 SMAD3 SMAD5 SMAD6 SMARCA4 SMO SMPD3 SMURF1 SNCA SNIP1 SOCS1 SOCS2 SOCS7 SOST SOX5 SOX6 SOX8 SOX9 SP7 SPARC SPI1 SPP1 SPRED2 SQSTM1 SRC SREBF1 SRGN SSBP3 STAT1 STAT3 STAT5A STAT5B STAT6 STC1 SUMF1 SUZ12 TAC1 TACR1 TBX1 TBX15 TBX18 TFAP2A TGFA TGFB1 TGFB2 TGFB3 TGFBR2 THBS1 THBS2 THBS3 THOC1 THOC5 THPO THRA THRB TLR4 TNF TNFRSF10A TNFRSF10B TNFRSF11A TNFRSF11B TNFRSF18 TNFRSF1A TNFRSF1B TNFSF10 TNFSF11 TOB1 TOP1 TOP2B TOPBP1 TP53 TP53BP1 TP53BP2 TP63 TP73 TPP1 TPT1 TRAF4 TRAF6 TRPV5 TSC1 TSC2 TSHR TTC5 TWSG1 TXLNG TYMS TYROBP USP21 UXT VCAM1 VCP VDAC2 VDR VEGFA VHL WNT1 WNT10B WNT3A WT1 WWTR1 XDH YES1 YPEL3 YWHAG ZBTB16 ZHX2 ZIC3 ZMPSTE24 ZNF384 ZNF675
